Paper: PMC9553210 (part 5 of 6)
Source: Rummagene, which extracts columns of genes from supplementary tables. Genes are given as human symbols even where the study used another organism, and not in the table's order.

Column: elife-76781-supp1.xlsx-cluster_10-Unnamed_0
Genes (427): DEPDC1, CENPU, TCF19, CENPN, CXCL12, MAZ, FEN1, CCDC14, HSP90AA1, NUF2, CDC25A, GMNN, SRSF3, OXCT1, VRK1, LSM4, HINT1, HMGN5, POLQ, PRXL2A, UBE2S, HNRNPL, CCNA2, RMI2, TMEM109, DNAJC9, TMA7, MND1, VBP1, CNN1, CNIH2, ATAD2, CCNB1, POLR2I, COL9A1, SKA3, CD320, ZWILCH, FGFR2, GSTO1, CCP110, FBXO32, GNG12, GEN1, H2AZ2, MCM5, HNRNPUL1, ZNF318, ANP32E, PPIA, KIF20B, BLM, IFT22, HNRNPD, CKAP2, RAD51AP1, COMMD9, ASF1B, CENPO, ILF2, LSM8, PCLAF, FANCD2, ABHD12, GAMT, UHRF1, ZWINT, SUZ12, NASP, LBR, CDCA8, SCLT1, NDUFA12, LMNB2, KIF11, BIRC5, BANF1, CTSV, GINS2, SHCBP1, KIFC1, UBB, MORF4L2, TOMM5, YWHAH, GTSE1, NDUFB6, NDUFV2, WEE1, BUB1B, TMEM106C, BEX3, ANP32B, CCDC34, RTKN2, RRM2, KPNA2, DSN1, ODF2, SRSF2, CTDSPL2, SPC25, PARPBP, TMEM97, RNASEH2A, CDKN3, FAM111B, COX8A, HMGN2, NMU, RFC5, CEP55, FKBP3, KIF14, LDHA, RNASEH2C, HDGF, PLK4, KNTC1, NEK2, TMEM209, SFPQ, ELAPOR2, PHF19, HMGB1, PAICS, NDE1, TMPO, NT5DC2, KNL1, CEP152, FANCI, SNAI2, SUPT16H, CENPK, RAD21, EZH2, ASPM, BRCA2, SORT1, HNRNPA0, CBX3, CLSPN, SPDL1, RALY, TUBB6, HNRNPDL, VKORC1, CADPS2, SEPHS1, POLE, KIF18B, PET100, CKS2, ERH, H2AZ1, WBP11, TIPE1, GET1, ADIPOR1, TUBG1, MCM6, TMX4, TCOF1, HIRIP3, HP1BP3, LRR1, SRP9, BTG3, MCM3, SMC2, MELK, COX17, CKAP2L, OIP5, KPNB1, MCM4, XRCC6, CENPH, DUT, SMC4, NAP1L4, CDK5RAP2, CA14, ACTC1, HOXB2, CMC2, MPPED2, RANBP1, TK1, CDC20, FOXM1, PBK, SGO2, ZCRB1, TPX2, FUS, MMS22L, TUBB4B, MYBL2, HNRNPR, NNT, LSM3, ACYP1, NCAPH, RFC3, AURKA, HMMR, KIF4A, PTMA, STMN1, FIGNL1, KNSTRN, KIF22, CDC6, CHEK1, TOPBP1, HNRNPA2B1, ARL6IP1, FANCG, CENPF, SNTA1, C2orf69, DYNLL1, CALM3, PSRC1, NUDT1, HAUS6, MIS18BP1, E2F7, TROAP, H4C3, PFN1, ECHDC2, SMC3, JPT1, ZCCHC3, CIT, NCAPG2, RANGAP1, LSAMP, DEK, CDC25C, C21orf58, CDCA5, CALM2, KANSL3, WDHD1, HMGB3, SSBP1, NUCKS1, CHAF1A, BRCA1, DNMT1, DBI, SPAG5, TRIOBP, RHNO1, RAB9B, HELLS, NUSAP1, CCNB2, GINS1, KIF5B, HMGA2, MCM7, SNRNP25, TIMELESS, PRR11, UBE2C, ANLN, DBF4, DTL, C7, SLFN13, CDT1, TTK, CENPW, CENPE, PRDX1, UBALD2, GPAA1, E2F8, DHRS9, CDCA7, PRC1, CENPM, NCAPH2, GTF2A2, SRGAP2B, RFC4, HMGB2, SUN2, RECQL4, PTMS, H2AX, POLA2, CXCL14, NUP205, LIG1, MXD3, CDCA4, GGH, TACC3, CDC25B, POGLUT3, DSCC1, SACK1D, TRIM59, DAXX, MCM10, HPRT1, PCNA, CPAP, PLK1, PPIF, RNF26, PRKDC, CBX5, PARP2, RAN, POLR2K, APOLD1, PIMREG, CIP2A, HAT1, KIF20A, NCAPD2, MKI67, BUB1, TUBA1B, ZNF850, FBXO5, PTTG1, TTI1, SRSF7, ARHGAP11A, CBFB, POC1A, KIF2C, AURKB, SRSF10, KIF23, ECT2, MAP3K20, NCAM1, MLH1, SMC1A, BUB3, RPA3, CKS1B, DTYMK, CDCA3, FDPS, MASTL, DMAC1, EXO1, FABP5, SKA1, IDH2, RIF1, EIF5A2, DLGAP5, PTGES3, POLA1, PA2G4, TMSB15A, MZT1, PTPRK, EBP, HACD3, PXMP2, RELL1, CDK1, USP1, HMGN1, PMP22, TOP2A, NRM, BRIP1, RPA2, KIF18A, ORC6, ZNF367, SAPCD2, BARD1, NCAPG, MCM8, GATA6, HNRNPAB, TUBB, CACYBP, H1-10, HJURP, ATAD5, NSD2, BASP1, HADH, STT3B, BNIP3, SPC24, DHFR, DNAJB1, RACGAP1, MAD2L1, RHEB, MYH11, MTCL2, CSE1L, MRPL51, CCDC88A, TUBA1C, CCDC167, SLC35E3, SNRPB, CKAP5, SNRPG, ARHGAP19, E2F1, RPL39L, RRM1, HNRNPM, NDC80, SKA2, MCM2, UBE2T, PSIP1

Column: elife-76781-supp1.xlsx-cluster_11-Unnamed_0
Genes (785): SOX9, NOLC1, LSM2, KDM1A, STON1, FOXG1, GNPDA1, TUBA1C, KRT8, FGFR3, EIF3B, NPM1, SNRPA, HNRNPA1, HES5, HMGA2, RBMX, PPA1, S100A11, HSD17B2, CDK1, CEMIP2, NUFIP2, TACC3, CLU, IL17RD, LBR, HSP90AB1, VAT1L, RPL13A, MTF2, AKAP12, SNRPB, BST2, RPL9, MBOAT7, NT5DC2, FZD3, PLK2, KIF5C, NKTR, EEF2, FADS1, NUAK1, TAF10, ILF3, LPL, TIMP2, TNS3, STX3, HDAC2, TPM4, CLN8, HDGF, UTP18, RPL29, SOX2, DPYSL2, NEDD9, LIN7C, SCRN1, COTL1, SLC25A1, AXL, NCAPD2, RPS28, TMEM33, EIF3F, IMPA2, AIF1L, TMSB4X, RAB3B, JPT1, NCALD, FUS, CCT6A, HNRNPA2B1, RPL24, MARCKSL1, HNRNPC, SRSF2, CCND1, RNF130, H2AZ2, FBL, FANCI, TCF7L1, RPS3, TRA2B, CADM1, EIF2AK1, SDK2, LIMK2, EEF1A1, RPS15A, RPL10A, CBX1, RPL41, ST13, HNRNPM, AURKB, PTPN14, CA14, DRD4, RPS15, GOLM1, ATIC, RAI14, APLP1, PPT1, GNAI2, TXNRD1, ARL4C, MSI2, RAB25, CA2, CNN3, KIF11, GDI2, PLP1, DDAH2, FST, HMGB2, CLDN1, LHX2, IGF1R, MSX2, SMARCD1, SRPK1, DACH1, RAD23B, ACTG1, CSE1L, AMPH, RPS27L, H3-3B, TRIP6, SOX11, LGI1, SRSF1, PAICS, IRS2, G6PD, CKS1B, APLP2, CLNS1A, POU2F1, FGFR1, SALL2, SMARCC1, EEF1G, NOTCH1, BOD1, FAU, RAB12, CD9, PNP, RANBP1, GPX4, PCSK5, TARBP1, NOP56, CLIC1, ADAM17, RPL37A, LASP1, CHD7, VTCN1, MYCN, SLC5A6, BTF3, METRN, IMPDH2, MFAP2, MPZL1, TOMM20, PNN, ZNF706, DCT, CTNNA2, RPL7, SHROOM3, IGF2BP1, ABHD2, DEK, HINT1, RPL36A, FOSB, PDE7A, FRZB, SDCBP, RNASEH2A, KANK4, ARL4A, HNRNPA0, FGF2, DDX21, PTGIS, TCIM, NAV1, SELENOI, KRT18, MTAP, H1-10, TCOF1, RCC2, SEMA6A, SESN3, HNRNPA3, RPL36, COL11A1, PRAG1, MCM4, SLC39A1, MYBL2, CYRIB, TSPAN6, CCT5, NUSAP1, SHISA5, TSPAN3, DHFR, RPS3A, RCN1, RBBP4, MYO10, PUF60, RPL4, TYRP1, CDV3, PLEKHG4B, SNRPF, KMT2A, PRRT2, MMRN1, IRF6, AMOTL2, COL9A2, CRABP1, IPO7, RASGRF2, RPLP1, TMSB10, ALCAM, SLC37A4, TUBB2A, MMP2, FSCN1, GMPR2, SSR1, RPS2, CRABP2, ILF2, ZNF503, S100A13, XRCC5, GINS2, PARP1, CLDN6, SPEN, XPO1, HMGA1, RPL5, MMP9, EI24, MAD2L2, SF3B3, ENOPH1, KHDRBS1, ANKRD33B, BHMT, ACTN1, CTPS1, NQO1, ARID3B, CCNB2, CCT4, PTPRF, MKI67, ZFP36L2, RAN, CMIP, RPL35A, UCHL1, LMAN1, FASN, IVNS1ABP, LOXL2, GPC4, AHNAK, ERICH5, TLE4, HES1, RPL23A, AZIN1, CRIM1, FLNA, CTNNBIP1, CCT8, LSM5, EWSR1, DKC1, PAGR1, MAB21L1, SINHCAF, RPS29, PRKCSH, TUBB2B, DLL1, RBM3, TJP2, SMC4, SOX3, KIF20B, MCM2, SEMA3A, NOP53, CDC7, PTBP3, DPPA4, KRAS, CLDN4, PTMS, UBA52, SLC7A5, CCNG1, CDH1, PCNA, CXXC5, MARCKS, SSRP1, TFAP2A, EMX2, RPL17, LIN28B, SV2A, RPL32, DAPL1, DCBLD2, CXCL14, MCM7, ZNF738, WASF3, RPL27A, MKNK2, LGR4, APMAP, NELL2, UBE2I, RCN2, SPHK1, FZD5, VAT1, GPM6A, XRCC6, RPL38, TMSB15A, CCDC14, TGFBR1, TNPO1, RHOB, LIM2, SEC23B, DCP2, BUB3, PMEL, FZD2, PLEKHG1, SPOCK1, HNRNPDL, CCT7, USP1, RPL27, EIF3H, CHEK1, SPINT2, SHC1, CD24, ACLY, CDKN1A, PTBP1, SLC3A2, RPL35, FKBP4, ATP6V1A, PLTP, CYP1B1, CBX2, CSTB, BTAF1, MAPK6, CYFIP1, FBLN1, SPINT1, CPAMD8, RRM1, ZMAT3, U2AF1, PRC1, PTPRS, TRMT112, PHIP, CNTNAP2, TRIM71, CLDN3, RPL39, ATAD5, IGFBP2, LRRN1, TAGLN2, ENO2, SFPQ, CAPZB, TCF3, EFNA2, KHSRP, MYH9, UNC119B, NIPSNAP1, LPCAT1, RPL8, KRT19, CKAP5, RPS20, HNRNPH3, FRMD6, PLK1, SIX6, PAX6, RPS7, LIN28A, S100A6, HMGCR, GJA1, PGD, ADH5, NRIP1, NOTCH3, FGFBP3, PHC2, SEC11A, NHP2, KDELR1, BLMH, CXADR, ATP1B3, SNCA, PRPF40A, RBM25, TTYH1, PTPRZ1, ANXA1, FTH1, RPS12, RBMS1, ZIC5, IGDCC3, PSAT1, ARL6IP1, JUND, RPLP2, LITAF, P3H2, NKAIN4, LAYN, GGH, LAMB1, CENPK, RPS4X, NASP, FOXE3, ID4, SLC2A1, DOCK3, RPS27A, RBM47, TPBG, ABRACL, HNRNPR, RPS23, PABPC1, IGF2BP3, TRAM1, HP1BP3, EVA1B, RPS8, CBX5, ASPM, FEZF1, TOP2A, CLDN7, HS6ST1, SBNO1, ZIC2, RPL15, GANAB, FLRT3, VMA21, SECISBP2, RPLP0, GFPT1, KDELR2, SNRPD1, ADSS2, PIMREG, TUBB, CKS2, H2AZ1, RPL28, RND3, DDB2, CAVIN3, ZMYM2, KIF1A, STON2, ADAMTS18, GATA3, RPL13, MXRA8, TRAF4, CELF1, PSIP1, LGALS3, GPC3, CDON, FGFRL1, RPL18A, SNRPD2, CNN2, PRTG, HAND1, RPS6, RPL11, SLC5A3, VSX2, SYNE2, PRDX6, KPNB1, PFN2, EFEMP1, RACK1, PRPSAP1, RPL18, DCTD, GNB1, CLTA, PLXNB1, OTX1, FABP7, MAFB, FTL, FLNB, EFNA5, GNL3, GAS1, KMO, RPS11, PTMA, SPRED1, UBA2, TIMELESS, ZFHX4, PTPN13, CTXN1, RPL12, ARHGAP29, NECTIN3, RPL31, CBS, SLC6A15, NXN, RPL23, RPL6, RPS9, GLI3, MSI1, EPAS1, HSP90AA1, IER2, DKK1, HNRNPF, ACTB, TMPO, CCNB1, VCP, UBL3, OTX2, STOM, EFR3B, HNRNPD, TMEM123, RPL10, PHGDH, SET, VIM, SRP9, BTG3, SPARC, CCL2, SFRP2, HACD3, RPS13, NRARP, CHST2, SLC39A10, RPS24, RPS10, EDN1, ENTPD4, PPIA, LRATD2, LY6E, SMARCA4, FADS2, ZSWIM6, TPM3, SEMA3F, FOS, RTN3, MEST, RFC4, GPM6B, MPST, SEC14L1, TTC17, UBE2S, DTX4, PTGES3, PIK3C2A, U2SURP, SLC2A3, B4GALT5, RPL26, CHML, RPL19, NR2F1, FDFT1, SLC1A5, DHX15, TBL1X, HELLS, ZNF714, SLC25A29, SNRPE, ERRFI1, RPS21, HNRNPAB, SPP1, LUM, ADAR, LSM4, NACA, RPL36A-HNRNPH2, MAMDC2, RPS14, CLIP3, TGFBI, EIF3E, MCM6, RPL34, EPCAM, IPO5, SERP1, PEBP1, TRPM3, GCSH, TRIM28, DNAJC1, RPL22, ACTN3, IDS, ZNF331, ALDH1A1, SLC35B4, AJUBA, MAD2L1, L1TD1, CALM2, EIF3L, CYFIP2, CLIP1, LYPD1, XRN2, FEN1, YWHAZ, ID3, SUCO, APOE, TUBA1B, APRT, SRSF3, RPS19, RSL1D1, TKT, RPL7A, PTP4A1, ODC1, NUP160, RAX, EPHA2, CDH6, TSPAN18, SYT1, CCT2, RPS18, CDC20, PRKDC, BAIAP2, MAP2, TARS1, NUAK2, CDK4, ID1, LOC728392, CENPH, EIF4A3, RPS5, CKAP2, FEZF2, SEPTIN8, UBE2C, DENND11, JARID2, NONO, TMEM169, MYO6, BCAT1, ERGIC3, CRTAP, RPL3, LOXL1, DLK1, CCN1, CNBP, MOB3B, EEF1B2, PKP4, TCF4, SLC7A8, DPYSL5, RPS16, CCNA2, PTTG1, RPS27, NAP1L1, CCKBR, SNRNP200, HDAC7, RPL30, SMAD9, CENPF, HSPA8, CCNB1IP1, RPS25, MAF, GLUL, CYSTM1, SALL4, RPS17, CAP1, TMEM97, H4C3, CELSR2, PTK2, DGUOK, EIF4B, GPBP1, NUP205, ALKBH7, SIX3, GASK1B, RPL37, CENPV, EGR1, CRYAB, ALDH18A1, KIAA1217, GSTP1, DSC2, SCUBE3, RPL14, GABRP, CCT3, CDCA4, TNFRSF10B

Column: elife-76781-supp4.xlsx-seg_6_seg_3-Unnamed_0
Caption: WNT5A, SFRP1, and APP, primarily in the SAN-head branch (segment 6) (Figure 6A and **Supplementary file 4**)  Gene ontology (GO) term analysis of differentially expressed genes between myocardial segment (3) and sinoatrial node (SAN)-TZ segment (4) or SAN-tail segment (5), or SAN-head segment (6).Related to Figure 6
Genes (788): NBR1, RPL13A, ZNF503, TAF11, CXXC5, SFRP1, CYP20A1, SREK1, HSPB3, ATP2A2, STAT3, MLF1, FBXO11, TFDP2, CAPN3, ECH1, PROX1, FOXJ3, ARFGEF2, COLQ, AGL, BOD1L1, RBM39, SENP7, IRF2BPL, MAPK14, CFLAR, SLC30A3, FIGN, MINDY2, RBM24, MLLT6, ZBTB44, SMIM19, FAM78A, AKAP11, AKIRIN2, AHDC1, DIS3, GTF2F2, TMX4, YPEL3, PNKD, B2M, TNNI1, SYNGR2, LMTK2, KIAA1191, CUX1, NFE2L1, ENTREP1, PSD3, FNIP2, CEP57, NAPA, NDUFB3, TTC14, LAPTM4B, ARGLU1, SRSF6, SRSF5, NNT, PLCB4, ITGB1BP2, DNAJC5, PTPRK, MMP15, GPR37, CLASP1, ZNF362, CHMP2A, RB1CC1, ATP5F1D, PRDX2, VPS39, PPM1K, PPP1R1A, INPPL1, UQCR11, BNIP3, ESRRG, TIMM13, SLC22A17, TDP2, TMEM205, ZNF302, ZFYVE21, N4BP2L2, PCM1, SOD2, GCC2, RCOR3, CASTOR2, UBL7, CTSV, TRIB1, ANKRD10, MOCS2, MDH1, USP19, UNC45B, ST3GAL2, TMEM245, LRRC47, DNAJB2, MTFR1L, BAD, DNAJB14, ELL2, CHKA, UQCRC2, PSME1, CACNB2, WDR6, ZC2HC1A, RPS19BP1, UPF3A, NELL1, UQCR10, ZMYND8, FAM8A1, TMED4, CACNA1D, TCF25, SLC40A1, FBH1, ATP1B2, ARIH2, VWDE, FBLIM1, LSAMP, SLC25A37, RAB13, PRKAR2A, OXR1, JAG1, NBEA, MRPL10, NEXN, IL11RA, TRAPPC4, CRBN, DOK6, GULP1, RRAD, ZRANB1, MYBPC3, ATP5PD, FIS1, SHOX2, RPAIN, PIGS, MB, MAPRE2, STRN, PPM1A, SSBP3, PAGR1, RNF8, TBC1D5, CMYA5, EVL, ZDHHC2, TTC17, PMP22, PROS1, CCDC69, PTOV1, NKIRAS2, RGS4, PET100, FAHD1, IREB2, MRPL57, OBSL1, SARAF, ASAH1, PRDX4, SMAD9, MGAT5, CTBP2, RNF216, IFI27L2, SMO, LAMB2, DLG3, SLC38A10, TOM1L2, HIPK3, PTH1R, ANK2, CBX6, MTHFR, CCNL1, CTDSP2, PPP4R2, SNU13, ADCY6, HDAC9, VAMP2, DGKD, RPS17, FOXN3, NIN, CNIH1, SLC35E1, LRBA, H2BC12, UNC5B, HOMER1, GTF2F1, SYNPO2, ZNF827, ABHD13, MGARP, SATB1, ATP5IF1, ZBED5, NEK7, CUEDC2, TECRL, SPAG7, B3GALNT1, MYO9A, CACUL1, KMT2E, R3HDM2, KMT2A, WRNIP1, SUN1, TAB2, NFIC, BTG1, CDC73, ECI1, FXYD6, ENO3, UBXN1, MLIP, CFAP20, AKT2, GAMT, PRRC2A, STK39, VSNL1, NRXN1, FRYL, ZNF518A, ATOSA, NRSN2, PPP1R3C, ZNF106, COL4A6, FOXP1, GATAD1, LONP2, NDUFAF3, TSPYL4, NRDC, PLCB1, EEF1A2, TOPORS, TNRC6B, ARID2, GPS1, MDM4, PAM, BMP4, QPRT, EIF3E, SREK1IP1, MYCBP2, PCMTD1, SREBF2, PIAS2, SMIM30, RNF207, NRBP1, DGLUCY, DMPK, TSG101, C6orf89, NAA60, LMO4, KLHL41, EPB41L3, HMBOX1, C6orf120, HECTD4, USP16, PBX1, ADAM10, TNNI3, PNRC1, TSC22D4, HIBCH, THSD7A, GPC1, UQCRB, TIMP3, IGBP1, HNRNPDL, ZNF618, PDHX, SNTA1, APOBEC2, PIP4K2A, MRPL40, VWA8, MAPKBP1, HACD1, JMJD1C, PEAK1, ATF7IP, WNT5A, ZNF292, DCTN6, KLHDC3, COX5B, TP53BP2, WDR59, APBB1, ATRAID, PRKAR2B, FZD3, NR2F2, ST3GAL1, KLHL42, EFNA1, RPS6KA2, PELP1, TRIM44, MANBA, IDH3B, BEX3, PARD3, IFT81, TNFAIP8, CDIPT, ATP1A2, MAP2K4, PTP4A3, VEGFC, NDUFB1, ATP5ME, LHFPL2, TAF7, C2orf68, LGALS3BP, ERI3, ATM, LDHB, DMAC1, PHF3, RSF1, CYB5A, ZNF395, ICMT, CEP350, ARL6IP5, TRDN, ACVR2B, MICAL3, FBXO32, MTUS2, SPHKAP, GGNBP2, GSTK1, NDUFS8, MPC2, KBTBD2, BMP5, FHL2, SNX2, CPXM1, COMMD6, MAF1, ZNHIT3, PNISR, HK1, SLC4A1AP, SMARCD3, ISL1, ZBTB4, RBPMS2, DDX17, FER, CADPS2, NDUFB7, RYR2, H2BC21, SIX5, TRIP11, NDUFA13, SGPP2, TXNIP, FBXO9, APPL1, KANK1, TRMT9B, NME3, SEMA5A, FRMD4B, TRPM7, BMPR2, FAM162A, ABCC5, CPVL, COX20, APOOL, SPEG, ASXL1, ZFP36L2, DCAF11, PBX2, PLPP3, BPTF, ZZZ3, UBE4A, SNAP29, ADPRHL1, YIPF3, SRF, KAT6B, RBM8A, PDXK, ARHGEF12, CPSF6, ADD1, PPCS, TSC22D1, SPATA20, SOX4, TESC, LIMCH1, ELOB, RING1, IFT38, SYNE2, DMD, CRIPT, CRIP2, UBR3, AK1, KIDINS220, BASP1, MKRN1, FGFR2, LDHA, LAMTOR3, DCAF8, CRYAB, BNIP2, RNPC3, NDUFS2, NRTN, TBX5, XRN1, ARHGAP31, FEZ1, LARP7, REV3L, RPRD2, SYNJ2BP, ALKBH5, IRGQ, MAGI1, CPE, KLHL24, BTAF1, DAZAP2, EFNB3, DST, KLHL7, CDK8, SNX1, UBR1, RASSF8, GPI, TMEM87A, DCUN1D1, SEMA3A, KRT10, SCP2, ASCC1, DCAF7, PPP1R21, TCEA3, PIAS1, CCDC141, NCAM1, ZNF33A, ECHDC2, GOLIM4, EFEMP2, TXN2, NAV2, GSTM4, DCAF6, H1-0, ITGB5, HELZ, CRYZ, CD2BP2, HRC, NCOA1, NDUFS7, TACC2, SMIM26, PPP1R3B, ANKS1A, MAVS, SUPT4H1, CLGN, TNRC6A, PREPL, SHISA2, BLCAP, DKK1, MAP9, RANBP3, KIFAP3, RACK1, CORIN, MYOM1, PCDH9, TMEM106B, ASCC2, MPHOSPH8, ZC3H6, KCNIP2, PTGES3L, DPP8, PITPNB, HACD3, MUS81, NDUFB4, CALCOCO1, DDX24, TMEM41A, ZNF91, CREBBP, FGD6, ETV1, PDGFRA, DDX52, CAMK2G, PLAG1, CCDC8, NUDT4, NUBP2, FEM1B, THEM4, MAP3K20, MYL6B, ALDOA, PHACTR4, SYNGR1, COPS7A, CD59, SOBP, KLHDC2, GOPC, CIRBP, NDUFA5, GAPVD1, WIPF2, GARNL3, HIGD2A, EIF4E2, ALDH2, ZNF358, TLE5, ZNF385B, MAGI2, SRGAP2B, TMBIM6, ASH1L, DYRK4, MYO18B, MAGEF1, GAB1, MBD1, ANAPC16, NEDD4L, HDAC5, CLSTN1, MARCHF6, LPGAT1, NDUFB10, MICU2, COL4A5, HERC1, SERINC1, WIPF3, MLLT3, TMOD1, NDUFA11, TBC1D10B, NFIA, SLC25A12, LRRTM3, DENND1B, AKAP9, HIPK1, HIF3A, DCAF10, SLC8A1, PLOD1, PBXIP1, USF2, CHMP2B, PPARGC1A, KIF3B, DLC1, DPF3, NGRN, NDUFB5, EPHA7, KANSL1, TBC1D4, ERBIN, HTRA1, BIVM, VLDLR, STAU2, SMPX, KIF1C, ERBB4, MLLT1, WASL, RETREG2, MYH11, LUC7L3, C1orf105, MRPS25, HINT3, IVD, CXCL12, TMEM9, TUT4, SPIN1, KCNIP4, PRKG1, CXXC4, CDC14B, CWC27, MSI2, MAP2K2, LAMA2, STX16, GMPR2, IFT57, SLC25A11, TCAF1, TULP3, AGGF1, FITM1, ARL5A, EFR3A, CADM1, ANKRD26, BAZ2B, FBXO38, ULK1, RNF150, AGPAT1, POPDC2, OBSCN, GNAQ, ALDOC, TRIM13, MITF, XAF1, UBL3, SLIT2, BMP7, CD47, PPP1R12B, PURA, ETFB, NFIB, RAB21, PLEKHA6, TRIM2, SSPN, CTDSP1, GSN, FAM20B, VEGFB, GOT1, RASSF5, MYH6, TBX3, HSPB7, ACOT13, SLK, CDK13, HADHB, ADD3, PHF1, REEP3, FAM217B, EPM2AIP1, MAST4, SLC25A4, LYRM7, CKM, OAZ2, ACADVL, RASL10B, ZKSCAN1, ATE1, ATXN1, LBH, RBMS1, LCLAT1, TRH, LHFPL6, GOLPH3, PDK2, APP, PLCL1, MTUS1, CITED4, UROD, MCRS1, LTBP3, TCEAL9, ASPH, ZNF711, PLXNB2, NDRG2, TASOR, PKIG, HAND2, KIAA0319L, PFKM, CLK1, ARFGAP2, LDB3, SLC7A2, SIRT2, WLS, SUCO, MOAP1, RBM38, PRKAA2, CES2, STT3B, GPR108, KIF21A, MXI1, ELMOD2, SPOP, KMT2C, MCM3AP, DNAJC19, SFPQ, PRDM6, NIPSNAP2, TNRC18, PDE4DIP, HCN1, GABARAPL2, BCL2L13, BBX, SHD, CERK, HAX1, VPS8, TYW3, CPEB4, MRPS5, GIGYF1, MECP2, GNA11, VEZF1, IER2, PLCL2, SIRPA, NFYC, TNNT2, CIRSR, ZDHHC21, PPP1R13B, CORO6, CISD1

Column: elife-76781-supp4.xlsx-seg_5_seg_3-Unnamed_0
Genes (664): MRPS25, NDUFC1, HSPB3, NDUFB4, NDUFV2, SUCO, USF2, UBXN1, CPEB4, CDK8, ZBTB20, IREB2, SOX11, PHF3, DNAJC19, NDUFA10, KLHL41, MKKS, KIAA0232, PRKAR2B, NEK9, CD59, ZNF471, CCDC8, ESRRG, C6orf89, NDUFAF3, ACADVL, NRSN2, BAG1, TNNT2, TMEM127, MYL3, LPCAT4, PROX1, BAG3, PLAGL2, EEF1A2, PPCS, FBXO9, PROS1, GOLPH3, WWP1, MYH6, PPM1A, NUP133, GAMT, DCAF11, OAZ2, SLC7A2, LUC7L3, ZNF362, DNAJB14, ERBB4, CPSF6, ITGB1BP2, PKIG, CPVL, SYNPO2, SNTA1, NDUFS4, VWA8, BTG1, TCEA3, ZNF302, IGBP1, NPHP3, PSME1, UBL7, GLCCI1, CALCOCO1, RNF207, WASL, SERINC1, TBX5, SPHKAP, COL4A6, MTR, TRPM7, FITM1, LMO4, SYNGR2, MPC2, RBPMS2, MYOM1, ADPRHL1, AHDC1, SARAF, NSD2, ATP5PO, STT3B, PAM, HIBCH, TSC22D4, GSTK1, PIAS1, NAPA, RABGAP1L, MTFR1L, NIPSNAP2, WBP2, HNRNPDL, NFIC, RCAN2, MRPL15, FBLIM1, NRXN1, MRPS33, TNFAIP8, OTUD4, AKAP9, ITGB5, VWDE, ZNF292, KDM4B, VSNL1, MINDY2, ZFAND3, HIPK1, SLK, PPP4R2, TMED4, PEX19, KANK1, NDUFB8, B3GALNT1, SLC25A11, ARGLU1, MLLT3, CEP350, MPPED2, FHL2, RNPC3, XRN1, EFNB3, ADD3, TOM1L2, ZSCAN18, VAMP2, SMIM26, TECR, ABCD3, BMP5, HIF3A, H2BC12, EIF3K, C12orf75, PERP, MDH2, SCCPDH, SREK1IP1, CLSTN1, NR2F2, CAPN3, NDUFB10, FRMD3, FRYL, MLLT6, ZNF521, HDAC9, TMEM41A, SLC8A1, KIAA0319L, LDB3, AIFM1, SPEG, ETFB, VEGFB, GOLIM4, SMPX, REV3L, SLIT3, TBC1D10B, TNNI3, DGKD, CRYAB, ALDOC, DCAF8, PHF1, GPR37, COX7C, CDC14B, DPP8, CCDC141, NDUFB1, TRIM13, SLIT2, DST, STRN, PPP1R14C, ASPH, MIEN1, RASL10B, TXNIP, CHMP2A, CEP57, PPP5C, PPP1R3C, RPRD2, N4BP1, PTK2B, YPEL3, TSPAN2, ZBED5, BEX3, COX14, PKN2, DMAC1, CACUL1, MTUS2, LDHA, SMARCC2, ABCC5, BNIP3, SHOX2, TRH, DCAF6, ATP1B1, WNT5A, LPGAT1, ARMCX6, HMGN3, EVL, RNF139, COX5B, MTUS1, TNNC1, TRIM2, FBXO32, CACNB2, COLQ, TMEM106B, COMMD6, USP2, SEMA3A, SSPN, SOBP, RASSF8, POPDC2, NDFIP2, PNKD, CLASP1, PTH1R, LGALS3BP, ALDOA, PITPNB, CADPS2, AGL, ATP1A2, DTX3, CFLAR, HOMER1, SUCLG1, ARFGAP2, HIPK3, MRPL21, NDRG2, MPHOSPH8, TMX4, MOCS2, STAT3, ECH1, NKX2-5, MYBPC3, SLC16A7, PNRC1, NFYC, SSH2, TBC1D4, ZBTB4, PPP1R1A, C2orf68, PBX2, RAB21, THAP4, SGCA, ECHDC2, MDM4, ST3GAL1, PLN, ZNF518A, MYH11, HK1, GAB1, MLF1, ZFP36L2, NDUFS3, SMAD9, NDUFB7, ATP5PD, PRNP, NEK7, PABPC4, HIGD2A, ACVR2B, ATP2A2, SEMA3C, WDR6, ARLN, TFDP2, PURA, PNISR, MAGEF1, ATP5MJ, TMBIM4, CYB5A, SLC25A4, EFR3A, ATP5ME, ENTREP1, HSPB2, CIRSR, CES2, ANKRD10, ENO3, DENND1B, TNRC6B, ARL5A, NEXN, HEXIM1, NAP1L1, ECI1, EPM2AIP1, OBSL1, LHFPL2, ACAA1, KDSR, HSPB7, ATP5IF1, LAMB2, NCAM1, RSF1, COX6C, NBEA, PBX1, COPS5, KIF3B, ARIH2, NREP, HMBOX1, TAF7, RPAIN, VLDLR, COX6B1, PGM1, MRPL10, SRSF5, NCOA1, PTP4A3, PKM, FABP3, OGA, TAB2, STAU2, CTDSP1, MRPS5, OXA1L, PPP1R13B, CIRBP, ANK2, IDH3A, LARP7, PEAK1, PPIC, MB, NNT, KLHL24, MDH1, CXXC4, MAT2A, APPL1, PLCB1, APOBEC2, PKIA, FIGN, RANBP9, RASSF5, BIVM, ATP5MG, MITF, UBQLN2, KCNH2, DCUN1D1, AMZ2, QPRT, ATP1B2, ALKBH5, RBMS1, NDUFA5, RACK1, PCMTD1, SIK3, SOD2, SIX5, ACTR1B, FXYD6, GPR108, HDAC5, THSD7A, NFYB, PFKM, MOAP1, H1-0, NDUFS7, ADAM11, CCDC69, C1orf105, RNF150, NRP1, FIS1, FNIP2, TULP3, LAMA2, TP53BP2, SHD, PLIN3, CRIP2, MLIP, PPP1R16A, PPARGC1A, LRRC47, TMEM131, UQCRB, DRC8, HTRA1, FHOD3, PLCB4, COX5A, BMP4, UQCRC2, PLAG1, DGLUCY, AK1, COX20, ATP5F1B, REEP3, GPI, PHF21A, RB1CC1, ADCY6, ZNF827, ZNF385B, MADD, FBXO11, LDHB, PDGFRA, ARHGAP31, ZZZ3, MYH7B, ARID2, MT-ND4L, SLC25A12, TMOD1, BNIP2, ASH1L, SLC25A37, KCNIP2, ZBTB44, GSN, BPTF, DTNA, FOXJ3, MCRS1, ACADM, FEZ1, CBX6, FAM217B, PCM1, VPS28, SAT2, FBXL17, PHTF2, SUCLA2, UBR3, ARFGEF2, ARFGEF1, UQCR11, CD47, SPAG7, TNNI1, ANAPC16, GSTM4, DAZAP2, RMND5A, NFAT5, SIRPA, TRDN, PRKAA2, DNAJB9, CORO6, SDHB, CERK, MEF2D, SH3RF2, UBL3, FAM162A, EPHA7, WDR59, CLASP2, MFN2, TLE5, NUDT4, ZNF91, MRPL34, PPM1K, ZDHHC2, PLCL2, FGD6, ACOT13, PREPL, MGAT5, KLHDC2, RNF8, SMO, LYPLAL1, SOX12, VPS8, MYL6B, PRKACA, GABARAPL2, VEGFC, MPC1, SPOP, LRBA, RAPGEF1, A2M, PIP4K2A, NDUFA8, RNF34, CBLB, NUDT16L1, COX7A2L, SEMA5A, RYR2, NDUFS2, TBC1D5, TIMP3, UQCR10, RBM26, GTF3A, PDK2, IRF2BPL, GAS6, HDHD2, CACNA1D, PLEKHA5, GPC1, PHC3, ZNF148, RPS6KA2, HAND2, AKAP11, B2M, CKM, MKRN1, KIFAP3, NDUFA13, KIF21A, WIPF3, TESC, JMJD1C, TECRL, ZNF358, TMEM245, EFNA1, TNRC18, SSBP3, UFC1, TRIP11, PDHA1, SREBF2, CLOCK, CHCHD10, CADPS, KLHDC3, SERINC3, PSD3, NFIB, USP13, KAT6B, BOD1L1, MMP15, CWC27, ISL1, ATP5F1C, ATOSA, CLK1, RPS17, SOCS6, FAM78A, ATPAF1, STAM2, CRYZ, PBXIP1, RRAD, ZC2HC1A, CTDSP2, PRDX2, JAK1, ANKRD26, DECR1, MXI1, KIF1C, TPI1, KGD4, ZNF704, ATP5F1D, IDH3B, SMARCD3, R3HDM2, HADHA, FXYD1, HRC, FGFR2, CORIN, PIAS2, NDUFB5, XAF1, H2BC21, BMP7, NDUFS8, BAZ2B, DMD, MAVS, COMMD3, CISD1, NDUFA11, LAPTM4B, RBM38, GOT1, NDUFA1, CARMIL1, PPP1R12B, MRPS18B, KIDINS220, GRINA, MYOZ1, TBX2, GPX3, COPS7A, MRFAP1L1, INSR, FAM20B, CLGN, HADHB, NDUFB9, ELMOD2, SMIM30, PDE4DIP, FZD3, SCP2, TDP2, DEK, RHBDD2, SYNGR1, EHD4, ARL6IP5, ASB8, PDHX, SPIN1, NRTN, CITED4, ATF7IP, MEF2A

Column: elife-76781-supp4.xlsx-seg_4_seg_3-Unnamed_0
Genes (563): XPO4, RETREG1, PTGES3L, TNNI3, ANK2, MDH1, TNNC1, CALCOCO1, AKAP6, GSTM4, ZNF521, ATP11A, PNMA8A, PPP1R13B, RBM38, TGM2, ACTN2, NKX2-5, KLHL41, CLOCK, LBH, CCNB1IP1, ADPRHL1, GBA2, NDUFC1, HSPB7, PGM1, PERP, ANKRD26, CAV1, MTIF3, AHDC1, VEGFB, RNF207, TMEM106C, ENO3, PFKM, TAB2, RCAN2, JMJD1C, NDUFS8, EIF1B, ATP5IF1, AFAP1L1, CKM, PPP1R14C, FBH1, KLHL24, SLC25A12, HSDL1, ECH1, EDNRA, TRH, NDUFS2, NCAM1, ADM, LNPK, ID2, DKK3, HSPB2, LRBA, R3HDM2, ALPK2, SORD, A2M, ADCY6, MAVS, ZNF160, RNF150, COMMD6, LAMA2, PLAGL2, PDK2, PLEKHJ1, TNRC18, WDR6, BARD1, SUCLG1, ACADSB, GOLIM4, CRYAB, SLIT3, NDUFS7, PDZRN3, RBM41, MLLT3, CERK, ERBB2, DCAF11, PRKAR2B, MYOM1, MAT2A, FHOD3, MPC1, CHCHD10, COX5A, NPPA, ATP5F1D, SCRIB, HNRNPDL, PNRC1, ZSWIM7, NDUFA10, PITPNB, RYR2, AKR1B1, FAM219B, AK1, LPCAT4, POPDC3, DHFR, MOAP1, GPC1, SREBF2, MYL3, MYL4, NAA35, RBMS1, MICAL3, HIGD2A, PAGR1, SFRP1, MRPL21, BNIP2, ZBTB44, IGBP1, PROX1, PRKAA2, KLHL21, ACVR2B, SRSF6, PTP4A3, TRPM7, PHTF2, CS, RCOR3, TMOD1, UQCRC2, NEK7, NIPSNAP2, NDUFB7, NAB1, HIF3A, XAF1, PCMTD2, SPHKAP, IGFBP5, MT-ND6, ZBTB4, BMP7, SYNGR1, PDXP, ATP1B1, DOCK9, AFF1, FAM217B, PGK1, TESC, DGLUCY, DLC1, EPM2AIP1, ST7, ISOC1, AGL, CFLAR, PLEKHA5, TMEM245, POPDC2, SPEG, TMX4, ARL6IP5, RNF34, TMEM41A, MSH6, CADPS, FHL2, ZBED5, PYGM, LGALS3BP, TSC22D1, ZFP36L2, PPCS, ZFAND6, SLC30A3, MAN1C1, NUBPL, TXNIP, CBX4, PPARGC1A, PNISR, ARMC8, NR2F2, SEMA6D, FBXW2, BTG1, ITGB1BP2, DEK, MCC, RACK1, KLHDC2, MRPS25, FIGN, MRPL12, RSPO3, TRIM13, SIRPA, NFYC, CISD1, RNF115, NOAZFP, YPEL3, PSD3, SDHA, USP2, PBX1, COX5B, FAM78A, RBM24, RAPGEF2, TBC1D4, MT-ND4L, COX7C, HMBOX1, RABGAP1L, CBX6, MYH7B, TIMM13, CORIN, NDUFS6, BAG1, MLIP, ZNHIT3, MRPS18B, PLN, SMAD4, LMO4, FASTKD1, MTSS1, IVD, SMPX, MAGEF1, MMP15, SLC25A37, SLK, SGCA, DMKN, MAPKBP1, SOBP, FER, CCDC8, PIAS1, TOB1, CCDC69, RHOD, RPRD2, NACA, NBAS, SORBS2, MTFR1L, CACNB2, GSN, ZNF592, PHLDB1, SHD, PPM1K, C12orf75, CARMIL1, APOBEC2, MTUS1, COX14, KIF1C, ASPH, PURA, MYO18B, SATB1, FABP3, ICA1, SEMA3A, RHOQ, DNAJB9, COX20, GAMT, WDR59, CIBAR1, PARM1, ETFB, LUC7L3, SUCLA2, COL18A1, TANC2, POPDC1, QKI, MYBPC3, ZNF302, LRRC10, VSNL1, MOCS2, PRDX2, BMP2, C6orf136, FBXO9, MDM4, H2BC12, PLCL2, SIPA1L1, SMAD9, NDUFB10, ZNF280D, TNNI1, KCNH2, B2M, HDAC9, C6orf89, BNIP3, MCM3, PSME1, PPP1R12B, NUDT4, MTR, FOXJ3, ALDOA, BEX3, MB, TRIM2, ACADVL, SMYD1, NDUFS3, CEP350, THEM4, NEBL, HECA, GAS6, DCAF6, SNTA1, NFIC, TRDN, KCNIP2, HADH, NAV2, ZNF385B, USP13, CAT, RPP14, CPVL, CPSF6, RASSF5, SPATA20, KANK2, TNK2, MANBA, CACNA1C, USF2, PALM2AKAP2, KAT6B, CORO6, TRIM54, LYRM7, TOB2, PGM5, ATP5ME, UPF3A, TBX2, IDH3A, RPAIN, SMARCD3, TSC22D2, MGAT5, NFYB, RPS17, FRMD3, CYB5A, GLCCI1, OBSCN, WNK2, THYN1, MDH2, TACC2, GFM1, PDE4DIP, STING1, NARF, KIF26B, MBOAT2, BMP5, MTUS2, CPNE5, FBXO32, PLAG1, LDB3, SYNGR2, ITGA7, MITF, DMD, EXOC7, SNX13, RMDN1, MYH6, CRIP1, FXYD1, C2orf68, TSC22D4, ARHGEF9, ARMCX1, MPC2, PRKAR2A, ARHGAP31, VEGFA, PMEPA1, UQCRB, NAV1, SOD2, HADHB, GSTK1, PDHX, MADD, KLHDC3, TET2, EVL, CACNA1D, CLIC5, PNKD, UBXN2B, PTPN21, MKRN1, CYFIP2, LDHA, SLC16A7, ATF7IP, PPIF, RBPMS2, ASB2, TRIM55, ZDHHC21, TTC14, STT3B, RNPC3, PPP1R3C, THAP4, ASB8, MYH7, ABCC5, RASSF8, FSIP2, CLGN, SLC25A11, NAP1L3, MPPED2, DNAJB2, SLC8A1, DUSP5, SOX12, ARLN, MTHFR, PPP1R3B, HRC, PRSS35, HADHA, ERBB4, TCEA3, QPRT, ATP1B2, ENTREP1, BOD1L1, TSPAN9, WNK1, ZNF362, CITED4, NDUFV1, ADAMTS19, TOM1L2, BOD1, FITM1, SPAG7, MYLK3, IDH3B, CITED2, TIMP3, PKIA, CXXC4, ZDHHC7, NDRG3, FAM162A, TLCD4, GOT1, GAB1, HIPK3, GPI, PPP1R1A, PRKACA, REEP1, SH3PXD2A, ST3GAL6, GNG11, NREP, CTDSP1, EEF1A2, CXXC5, MXI1, SH3KBP1, TBX5, FAM3A, ESRRG, ZNF827, PIAS2, NDRG2, VPS39, LCLAT1, ARHGAP26, ALDOC, NDUFA5, MRPL10, ANAPC16, SCAI, BCKDHA, OBSL1, NNT, RRAD, NEXN, FXYD6, PLCXD3, TMED4, SMTNL2, TNNT2, PRNP, NDUFA8, TPI1, ADAM11, TFDP2, MRPS9, PLCB4, PTGR3, EFNB3, MBNL1, SCP2, EHD4, MLLT6, MFN2, PPP1R16A, TRIM44, FGF13, CIRBP, COMMD3, C22orf39, SRL, MLF1, DNPH1, STAT3, LRRFIP1, ATP1A2, TRPT1, CAPN3, GOLGA8A, PCMTD1, ECI1, HSPB3, PROS1, NDUFB1, NEK9, CRIP2, ADD3, SLC25A4, EPHA7, PLXNB2
